Paper: PMC5564425
Gene lists read by software from the paper's tables and supplementary files (Rummagene). Names were converted to human gene symbols, whatever the organism studied; row order is not kept.

Column: v1.xml-Table_1-Antibody
Genes (9): CA9, CDX2, ERBB2, KRT7, MRC1, MUC16, MUC6, PAX2, PAX8
